Paper: PMC4498937
Gene lists read by software from the paper's tables and supplementary files (Rummagene). Names were converted to human gene symbols, whatever the organism studied; row order is not kept.

Column: jcmm0013-2800.pdf-2-Gene
Genes (15): CREBBP DOT1L EHMT2 EP300 HDAC1 HDAC2 HDAC3 HDAC5 HDAC8 KAT2A KAT2B NCOA1 SETDB1 SUV39H1 SUV39H2
